Paper: PMC9250978
Source: Rummagene, which extracts columns of genes from supplementary tables. Genes are given as human symbols even where the study used another organism, and not in the table's order.

Column: fimmu-13-898724.nxml--Post-translational_modification
Caption: as VISA/IPS-1 (120), thus activating the RNA sensing signaling to induce interferon production ( **Table 2**)  Post-translational modifications of proteins in cytosolic RNA sensing signaling pathwaysUbiquitinationTRIM25/EFPRipletRNF 135REULTRIM4MEX3CRNF122RNF125HOIL-1L/HOIP LUBACc-CblCYLDUSP3USP21USP4USP15PKC-α/βCKIIPP1α and PP1γTRIM38SENP2PFASHDAC6TRIM13TRIM65PP1RIOK3USP18TRIM21OGTOTUD4TRIM25YOD1OTUD3AIP4RNF115pVHLMARCH5ItchSmurf2Smurf1OTUD1RNF5STUB1TBK1/IKKβcAblNLKPPM1ASIRT5
Genes (35): MARCHF5, TRIM65, USP3, OTUD4, TRIM21, RIOK3, RNF122, USP21, OTUD1, TRIM13, SIRT5, HDAC6, VHL, ITCH, TRIM4, NLK, USP15, RNF115, CYLD, RNF125, OGT, TRIM25, SENP2, PPM1A, PFAS, YOD1, USP4, USP18, OTUD3, STUB1, CSNK2A1, RNF5, RNF135, TRIM38, MEX3C
